Paper: PMC7112720
Source: Rummagene, which extracts columns of genes from supplementary tables. Genes are given as human symbols even where the study used another organism, and not in the table's order.

Column: v1.xml-Table_1-Laboratory_NPAH
Genes (7): C12orf57, C3, C4A, C5, C6, C7, C9

Column: v1.xml-Table_1-OHPAH_Adduct_Stability
Genes (5): C12orf57, C3, C5, C6, C7

Column: v1.xml-Table_1-Mulliken_Charges
Genes (6): C12orf57, C3, C5, C6, C7, C9
